Paper: PMC10775534
Gene lists read by software from the paper's tables and supplementary files (Rummagene). Names were converted to human gene symbols, whatever the organism studied; row order is not kept.

Column: 40478_2023_Article_1698.nxml--Protein_ID
Genes (15): APLP2 APP BCAN CD44 CLU CPE CSPG5 FAM3C IGFALS LCAT MDH1 PCOLCE SCG5 SELENBP1 SERPING1

Column: 40478_2023_1698_MOESM1_ESM.xlsx-Table_S2-Unnamed_2
Caption: detection in ≥ 75% of samples of either group was constant between 56 and 6**1**  Additional file 1: Table S1. shows results of analysis in rTg-DI/WT rodents. Protein characteristics and identifiers are given (Protein.Ids/Gene.Ids/Gene.names/Protein.names). Filter shows which proteins adhered to the filtering step (1 = present in ≥75% of samples of either group; 0 = not present in ≥75% of samples of either group). Results of statistical tests (3M_wcx, 6M_wcx, 12M_wcx, rTg_kw, WT_kw, and all respective variants in which was adjusted for multiple-testing) and fold-changes of medians of rTg-DI/WT are given (3M_FC, 6M_FC, 12M_FC). Signal intensities of individual samples, specified to each respective protein (with increasing age; 3M-6M-12M)
Genes (606): A1BG A2M ABCA2 ACTA1 ACTB ACTBL2 ADAM22 ADAMTS1 ADAMTS6 ADGRB2 ADGRL1 ADM AEBP1 AFM AGRN AGT AHSG AKAP13 ALB ALCAM ALDOA ALDOC ALMS1 ALPK3 AMBP ANGPTL7 ANKRD26 AP1G1 AP5Z1 APLP1 APLP2 APOA1 APOA2 APOA4 APOB APOC1 APOC2 APOC3 APOD APOE APOH APOL1 APOM APP ART3 ATP6AP1 ATP6AP2 ATRN AXL AZGP1 B2M B3GNT2 B4GAT1 BASP1 BCAN BFSP2 BPNT2 BSG BTD C11orf87 C16orf89 C1QA C1QB C1QC C1QTNF3 C1R C1RL C1S C2 C3 C4A C4BPA C4B_2 C5 C6 C7 C8A C8B C8G C9 CA4 CACNA1H CACNA2D1 CADM1 CADM2 CADM3 CADM4 CALR CALY CAMK2A CANT1 CASP14 CBLN1 CBLN3 CBLN4 CCDC13 CCDC18 CCK CCN3 CD14 CD163 CD248 CD44 CD59 CD5L CDH11 CDH13 CDH2 CDH4 CDH5 CDH6 CELSR2 CES5A CFB CFD CFH CFHR1 CFHR2 CFHR3 CFI CFL1 CGREF1 CHAD CHGA CHGB CHI3L2 CHL1 CHRD CHST8 CLEC11A CLEC3B CLSTN1 CLSTN3 CLU CNDP1 CNTN1 CNTN2 CNTN4 CNTNAP4 COCH COL15A1 COL18A1 COL1A1 COL1A2 COL3A1 COL4A2 COL6A1 COL6A3 COLEC12 COMP CP CPB2 CPE CPN1 CPN2 CPQ CPVL CRISPLD1 CRTAC1 CSF1 CSF1R CSPG5 CST3 CST6 CTBS CTSB CTSD CTSF CTSL CTSZ CUTA CXCL16 CYP27C1 CYTL1 DAG1 DBI DCD DCN DDAH1 DEDD DKK3 DPP7 DSC2 DSP ECM1 ECM2 EFCAB5 EFEMP1 EFNA1 EFNA3 EFNB2 ELN ENDOD1 ENO1 ENO2 ENO3 ENOX1 ENPP2 EPHA4 EXTL2 F10 F12 F13A1 F2 F5 F9 FAIM2 FAM3C FAT2 FBLN1 FBLN5 FBXO39 FCGBP FCGR2A FCGR3A FETUB FGA FGB FGFR1 FGFR2 FGG FGL2 FMOD FN1 FRRS1L FRZB FSTL1 FSTL4 FUCA1 FUCA2 GAA GALNT2 GAPDH GAS6 GBX2 GC GDI1 GFRA2 GGH GLOD4 GM2A GNPTG GOLIM4 GOLM1 GOLM2 GOT1 GPLD1 GPNMB GPR158 GPR37 GPR37L1 GPX3 GRIA4 GSN GSTP1 HABP2 HAUS3 HBA2 HBB HBD HEG1 HEPACAM HEXB HGFAC HLA-A HLA-C HP HPR HPX HRG HSP90B1 HSPA2 HSPA5 HSPA6 HSPA8 HSPG2 HTRA1 ICAM5 ICOSLG IDS IFT74 IGF2 IGFALS IGFBP2 IGFBP4 IGFBP5 IGFBP6 IGFBP7 IGLL5 IGLON5 IGSF21 IGSF8 IL6ST INAFM1 ISLR ITIH1 ITIH2 ITIH3 ITIH4 ITIH5 ITM2B JAM3 JCHAIN KIAA0513 KIF14 KIF20B KIF21A KLK6 KLKB1 KNG1 KRT1 KRT10 KRT14 KRT16 KRT17 KRT2 KRT28 KRT33B KRT4 KRT5 KRT6A KRT6B KRT6C KRT75 KRT76 KRT77 KRT82 KRT9 L1CAM LAIR1 LAMC1 LBP LCAT LDHA LDHB LFNG LGALS1 LGALS3BP LINGO1 LMAN1 LMAN2 LRG1 LRP1 LRRC4B LSAMP LSR LTBP1 LTBP2 LTBP4 LUM LY6H LYNX1 LYVE1 LYZ MAN1A1 MAN2A1 MAN2A2 MANBA MASP1 MCAM MDH1 MEGF8 MFAP4 MGAT1 MGP MIA MINPP1 MMP14 MMP2 MMRN2 MOG MRC1 MSLN MSN MTF1 MYO18B NBL1 NCAM1 NCAM2 NCAN NDRG2 NEB NECTIN1 NEGR1 NELL2 NEO1 NFASC NICOL1 NID1 NID2 NOC2L NPC2 NPDC1 NPPC NPTX1 NPTX2 NPTXR NPY NRCAM NRGN NRN1 NRP1 NRXN1 NRXN2 NRXN3 NTM NTNG1 NTRK2 NUCB1 NXPH1 NXPH4 OAF OGN OLFML3 OMD OMG OPCML OR52A5 ORM1 ORM2 OSCAR PAM PAPLN PARK7 PCDH1 PCDHAC2 PCDHB16 PCMT1 PCOLCE PCSK1 PCSK1N PDGFA PDGFB PDIA3 PDYN PEBP1 PEBP4 PENK PFN1 PGAM1 PGLYRP2 PI16 PIK3IP1 PKLR PKM PLBD2 PLCG2 PLD3 PLD4 PLG PLGLB2 PLTP PLXDC2 PLXNB2 PNLDC1 PODXL2 POMGNT1 PON1 PPIA PPIB PRAP1 PRCP PRDX2 PRELP PRG4 PRKCSH PRNP PROC PROS1 PRRT1 PRRT3 PRSS1 PSAP PTGDS PTN PTPRD PTPRG PTPRN PTPRN2 PTPRR PTPRS PTPRZ1 PVR QDPR QPCT QSOX1 RARRES2 RBP4 RELN RGMA RGMB RNASE1 RNASE4 RNASET2 RNF213 RNF214 RTN4R RTN4RL2 S100A6 SAA1 SAA4 SACK1H SCG2 SCG3 SCG5 SCRG1 SDF4 SELENBP1 SELENOP SELL SEMA3G SEMA4B SEMA6D SEMA7A SERPINA1 SERPINA3 SERPINA4 SERPINA6 SERPINA7 SERPINC1 SERPIND1 SERPINF1 SERPINF2 SERPING1 SERPINI1 SEZ6 SEZ6L SEZ6L2 SGCE SH3BGRL SH3BGRL3 SHISA5 SHISA6 SIGLEC14 SIRPA SIRPB1 SLC2A2 SLC39A10 SLITRK1 SMR3A SNCB SNED1 SOD1 SOD3 SORCS1 SORCS3 SPARC SPARCL1 SPINT2 SPOCK1 SPOCK2 SPON1 SPP1 SPRN SRCIN1 SRSF6 SST ST6GAL2 STON1 SULF2 SYTL4 SZT2 TAGLN TF TGFBI TGFBR3 TGOLN2 THBS2 THBS4 THEMIS THY1 TIMP1 TIMP2 TMEM132A TMEM25 TMSB4X TNFRSF21 TNXB TPI1 TPP1 TRA2A TREM2 TTN TTR TXN TYRO3 UBA52 UBC UNC79 VASN VCAM1 VCAN VGF VMO1 VSIG4 VSTM2A VTN VWC2 WFIKKN2 XYLT1 YIPF3 YWHAE YWHAG YWHAZ ZFR ZP2
